Paper: PMC9951579
Gene lists read by software from the paper's tables and supplementary files (Rummagene). Names were converted to human gene symbols, whatever the organism studied; row order is not kept.

Column: JDI-14-387.nxml--HGMD_phenotype
Caption: Of the 340 proband patients, we could identify 157 P/LP causative variants (46.**2**)  Summary of the clinical features and the identified rare variants of uncertain significance of a population frequency <0.001 and the Combined Annotation Dependent Depletion score >20 for each patientABCC8GCKHNF1AINSRPIK3R1KCNJ11PDX1
Genes (8): INS, HNF1A, HNF4A, INSR, HNF1B, KCNJ11, GCK, ABCC8

Column: JDI-14-387.nxml--CADD
Genes (7): INSR, KCNJ11, HNF1A, PDX1, GCK, PIK3R1, ABCC8
